Source: Rummagene, which extracts columns of genes from supplementary tables. Genes are given as human symbols even where the study used another organism, and not in the table's order.

Genes (6): SIRT2, SIRT1, NTS, CAPN1, CAST, LEP
Column: Vetworld-17-2295.nxml-Table-2-Gene

Paper: PMC11606280
